Paper: PMC7789410
Gene lists read by software from the paper's tables and supplementary files (Rummagene). Names were converted to human gene symbols, whatever the organism studied; row order is not kept.

Column: 12885_2020_Article_7712.nxml--Gene
Caption: of 19 mRNA candidates to be significantly associated with survival, which were tumor protein p5**3**  Relationships between the expression level of 9 DNA repair-related genes and clinical factors in endometrial cancerTP53RAE1RFC2TAF10DDB2UMPSTAF12ERCC2SEC61A1
Genes (9): ERCC2, UMPS, RFC2, DDB2, SEC61A1, TAF12, TP53, TAF10, RAE1
